Paper: PMC10951988
Gene lists read by software from the paper's tables and supplementary files (Rummagene). Names were converted to human gene symbols, whatever the organism studied; row order is not kept.

Column: mmc1.pdf-0-Antibody
Genes (6): CD4, CD8A, FBXW7, FOXP3, KRT14, S100A8
